Paper: PMC12558848
Source: Rummagene, which extracts columns of genes from supplementary tables. Genes are given as human symbols even where the study used another organism, and not in the table's order.

Column: Table_2.xlsx-Table-S2-altB
Genes (102): A4GALT, ACTB, ADAM10, ALDOA, APOE, C2, C3, C4A, C5, CAMP, CASP3, CASP8, CBLB, CCN1, CCN2, CD14, CD59, CDC42, CDH1, CDH5, CFH, CFHR1, CFTR, COL1A1, CRKL, CTNNB1, DEFA1, DNAJC5, EEF2, ELANE, EZR, F2, FGA, FN1, FOS, HAVCR2, IFNG, IL2, IRF1, ITGB1, JUN, LAMA4, LAMA5, LGALS9, LRP1, LTF, MAPK1, MAPK14, MAPK3, MAPKAPK2, MASP1, MASP2, MRAS, MSN, MUC1, MUC5AC, MYD88, NEU1, NOX1, OCLN, PIK3C3, PIP4P2, PLAUR, PLG, POT1, RABEP1, RAC1, RALBP1, RASA1, RDX, RHOA, RIPK3, RND1, RND2, RND3, SELPLG, SERPINA1, SFN, SFTPA1, SMPD1, SOD1, SPN, TF, TGFA, TIRAP, TJP1, TLR2, TLR4, TLR5, TNFRSF1A, TP53, TREM1, TRPV4, UBB, VIM, VTN, YWHAB, YWHAE, YWHAG, YWHAH, YWHAQ, YWHAZ
